Paper: PMC10614404
Gene lists read by software from the paper's tables and supplementary files (Rummagene). Names were converted to human gene symbols, whatever the organism studied; row order is not kept.

Column: 12920_2023_1639_MOESM1_ESM.docx-0-Gene_name
Caption: The following 13 variants were not previously reported: two TTN variants (c.83994del and c.66**2**)  Supplementary Material 1
Genes (10): TNNI3, KCNE1, TNNT2, MYLK2, VHL, LAMP2, DSP, MYH7, MYBPC3, TTN

Column: 12920_2023_1639_MOESM2_ESM.docx-0-Supplement_table_1_The_list_of_identified_variants_of_uncertain_significance_in_patients_with_cardiomyopathy
Caption: benign, and non-coding variants with low evidence were excluded according to the ACMG guidelines [**1**]  Supplementary Material 2
Genes (8): TPM1, POLG, NEXN, PCCB, TNNC1, TNNI3, MYH11, TTN
